Paper: PMC10558795
Gene lists read by software from the paper's tables and supplementary files (Rummagene). Names were converted to human gene symbols, whatever the organism studied; row order is not kept.

Column: mmc2.xlsx-NRF2_target_geneset_loge_list-Gene_Name
Caption: Multimedia component 2
Genes (219): GAA, EPHX1, GABRE, GTF2IRD1, FGFR2, ADH7, NHERF1, POM121C, MATN2, DIAPH2, GSR, CHODL, UNC119, CYB5R2, GABARAPL1, SOX13, BBS1, PGD, COCH, UGT1A3, UGT1A8, FZD10, PRPSAP2, AKAP1, BCL6, IFT38, ABCC5, SOX2, NARF, GAMT, RPIA, ADAM23, ALDH1A1, ADD3, TTLL7, STARD7, TDP2, MAPK10, CLIP4, SLC27A2, TSKU, GSTM4, BDNF, SOX12, ASPH, POMZP3, ABHD11, EPCAM, SUSD4, USP21, RABL2B, EPS8, MAP2, ABCC1, GSTM3, UBXN4, GSTA1, SMPD4, POM121, NFX1, NRCAM, ENTPD3, GLI1, FOXE1, SCN9A, TALDO1, SMYD3, UGT1A1, MEGF9, NQO1, DLX5, B4GALT4, EHBP1, PRDX1, TSPAN7, WNT5A, PTDSS1, POLR2J2, OLFM1, WASF1, ODC1, FTL, TKT, PILRB, PRKX, MKNK1, TMEM158, GSTM2, POLR2J, GPX2, SMAD3, BMP7, MTUS1, GCLC, EFHC1, LRP8, SLCO3A1, BPTF, SLC7A11, OSGIN1, JTB, DVL2, ASF1A, KEAP1, AKR1C1, ZP3, ANXA10, AKR1C3, NT5C, ARTN, SLC6A8, CTAGE4, NAMPT, LSG1, UGT1A10, CTAGE9, ABCB6, CES1, COX5B, SPIN2B, BDH1, POR, REPIN1, MKRN1, FXYD3, PIR, CCDC93, RPA1, DISC1, TCF4, NAA38, SLC25A36, CYP4F11, GCLM, RAB6B, AKR1B10, ALDH3A2, G6PD, PKP4, UNKL, TRIM16, FARP1, HDAC4, RIT1, NFE2L2, IDH1, CHP2, TMEM14A, SENP3, ATP2B1, PGS1, ALDH3A1, AADAC, EPN2, CBR1, UGT1A4, CLDN8, PRPSAP1, AKR1C2, ETFB, ERCC3, CYP4F2, ASNS, FAM20B, TRMT2B, ZHX2, CACNA2D3, UBE2Q1, RABL2A, ME1, NTRK2, NDRG4, PLAAT3, ABHD2, CTAGE8, ABHD4, VPS72, GPI, CLK2, SLC12A8, ACOT13, PAK1, CDK5RAP2, MRPS14, MAFG, CHST7, SETDB1, GLA, GATAD1, TXNRD1, CYP4F3, GSTM1, SPIN2A, HK1, UGT1A6, CABYR, CYP4F12, KIAA0319, GTF2I, HHAT, CD9, GSTA4, TRIM2, ABCC3, FZD7, CA11, MARK1, HR, RCOR3, XPA, IKBKB, AKR1B1, DBI, UGT1A5, UGT1A9, AKR1C4, EIF4H, FECH, UGT1A7

Column: mmc2.xlsx-Human_NRF2_target_gene_set-Unnamed_1
Caption: Multimedia component 2
Genes (206): HK1, BCL6, IDH1, CYP4F3, CYB5R2, CMC4, SOX12, KAT6B, GABARAPL1, FZD10, UBE2Q1, GLI1, WNT5A, EPCAM, EPS8, UBXN4, NAA38, ETFB, DLX5, DBI, TSPAN7, PAK1, AKR1C4, ABCC3, IFT38, RAB6B, ERCC3, LRP8, ABHD2, SENP3, NARF, WASF1, SUSD4, CABYR, FAM20B, GSR, RIT1, BDH1, NTRK2, SLCO3A1, ABCB6, PGD, CBR1, PRPSAP2, GAMT, MATN2, FTL, ABHD11, ALDH3A1, HHAT, MAFG, GSTA4, GSTM4, ABHD4, CLIP4, UNC119, TALDO1, SCN9A, AKR1C3, USP21, COX5B, NHERF1, ODC1, CTAGE9, CLDN8, FXYD3, TRIM16, AKAP1, FARP1, EPN2, OXLD1, GAA, KEAP1, ALDH3A2, FECH, SLC12A8, ABCC5, FZD7, OLFM1, EIF4H, GLA, CYP4F11, GCLM, SLC52A1, HDAC4, SLC27A2, TCF4, PIR, TXNRD1, NDRG4, PRPSAP1, JTB, MEGF9, RCOR3, AKR1B10, CHP2, NFX1, SMYD3, ANXA10, ZSCAN31, ACOT13, GPI, HR, CACNA2D3, TTLL7, PRKX, ME1, AADAC, EHBP1, SOX13, GSTM3, AKR1B1, BMP7, CYP4F2, ARTN, TRAPPC12, ASNS, POLR2J, REPIN1, LSG1, ASF1A, RPA1, MAPK10, SOX2, TDP2, CCDC93, TRMT2B, XPA, ATP2B1, GATAD1, RPIA, GABRE, GSTA1, CHODL, COCH, ABCC1, NFE2L2, GPX2, TRIM2, PLAAT3, CLK2, CDK5RAP2, CHST7, STARD7, POLR2J2, AKR1C1, MKRN1, ASPH, GSTM1, SLC7A11, GSTM2, ENTPD3, NAMPT, EPHX1, CES1, ADAM23, B4GALT4, BDNF, NT5C, CYP4F12, SMAD3, ALDH1A1, NRCAM, PRDX1, DVL2, SETDB1, TMEM14A, PLPP2, SLC25A36, KIAA0319, MTUS1, EFHC1, FGFR2, CD9, POR, OSGIN1, ADD3, G6PD, BPTF, VPS72, MARK1, TKT, PTDSS1, IKBKB, SLC6A8, PILRB, DIAPH2, PGS1, PKP4, ADH7, MRPS14, UNKL, TSKU, FOXE1, GTF2IRD1, AKR1C2, NQO1, MKNK1, GTF2I, BBS1, CA11, GCLC, RADX, ZHX2, TMEM158, MAP2

Column: mmc1.xlsx-NRF2_target_geneset_loge__list-Gene_name
Caption: Multimedia component 1
Genes (113): RASSF6, USP20, FDPS, PSTPIP1, MGST1, CAT, ACTN4, ABCC1, CREG1, ABR, FLYWCH1, MT3, ABCC3, TLCD1, SLC6A9, TMEM63B, EIF3B, TTLL7, GSTP1, IL36G, COPG2, SLC66A3, MED25, GLTP, EID3, AMPD3, RNF207, RHOA, SLC25A38, ADM, CEBPA, EIF6, ACSS2, MOCS1, SCMH1, AOX1, UBE2O, PIR, IPO13, NYX, ACOT7, MVP, ADH7, FKBP5, TXNRD1, GPX2, FXR2, GPT2, SLC1A4, TRIB3, B4GALNT4, NQO1, COASY, RFFL, GCLC, DNMT3L, GSTO2, OSGIN1, ST3GAL3, ALDH3A1, GABARAPL1, HTATIP2, USP5, SORT1, CST6, EPHX1, GSTM1, PROCR, SLC7A11, IL4R, MGST2, TMEM39B, RAB18, GSTM3, EPDR1, HK1, RUNDC3A, HSPD1, SLC3A2, PLAU, TNPO2, ESD, VARS1, IPO7, PTPN14, NFE2L2, POLR3G, MYO18A, TACC2, EXTL1, SLC11A1, SH3BP2, SLC22A4, PSAP, CEBPB, NUDT12, TTC12, SMARCD3, GCLM, TBCEL, MEGF9, EIF4A1, BAX, MAN2A1, SRXN1, GSTM2, IL17RC, FETUB, CD44, PARP16, DIDO1, SPPL3, USH1C
